Paper: PMC11791090 (part 2 of 2)
Gene lists read by software from the paper's tables and supplementary files (Rummagene). Names were converted to human gene symbols, whatever the organism studied; row order is not kept.

Column: 41467_2024_55059_MOESM3_ESM.xlsx-Supplementary_Data_13-Supplementary_Data_13_Differentially_expressed_genes_in_pTRC_from_responders_and_non-responders
Genes (2464): A1BG ABCB1 ABCC1 ABCD2 ABCF3 ABCG1 ABHD16A ABHD17B ABI2 ABI3 ABLIM1 ABRACL ABT1 ABTB1 ACAA1 ACAA2 ACADM ACADVL ACAP1 ACAP2 ACAT2 ACBD5 ACLY ACOT7 ACOT9 ACP5 ACSF3 ACSL3 ACSL4 ACSL5 ACTA2 ACTB ACTG1 ACTR2 ACTR3 ACYP1 ADA ADAM12 ADAM19 ADAM8 ADARB2 ADAT2 ADCY7 ADGRE5 ADGRG1 ADH5 ADORA2A ADPGK ADRB2 ADSS2 AFF4 AFTPH AGFG2 AGGF1 AGO2 AGPAT5 AGPS AGTRAP AHI1 AHNAK AHR AIF1 AIM2 AIP AKAP11 AKAP13 AKAP5 AKAP8L AKIP1 AKIRIN1 AKNA AKR1A1 AKR7A2 ALAS1 ALG12 ALG13 ALG5 ALOX5AP ANKHD1 ANKLE2 ANKRA2 ANKRD10 ANKRD12 ANKRD13A ANKRD13C ANKRD28 ANKRD35 ANKRD36C ANKRD9 ANKS1B ANKZF1 ANLN ANO9 ANTXR2 ANXA5 ANXA6 ANXA7 AOAH AP1B1 AP1M1 AP1S1 AP2S1 AP3B1 AP3M1 AP3S1 AP4B1 APBA2 APBB1 APBB1IP APIP APLP2 APMAP APOBEC3C APOBEC3G APOBEC3H APOBR APOL3 APOL6 APRT ARF3 ARF4 ARF5 ARF6 ARFIP2 ARFRP1 ARHGAP15 ARHGAP17 ARHGAP18 ARHGAP9 ARHGDIA ARHGEF1 ARHGEF12 ARHGEF6 ARHGEF7 ARHGEF9 ARID3B ARID4A ARID4B ARID5A ARID5B ARIH2 ARL1 ARL16 ARL2 ARL3 ARL4A ARL4C ARL4D ARL5A ARL6IP1 ARL6IP5 ARLN ARMCX3 ARMCX6 ARPC1B ARPC2 ARPC3 ARPC4 ARPC5 ARPC5L ARRB2 ARRDC2 ASAH1 ASB1 ASB2 ASB3 ASCC2 ASCC3 ASH1L ASPM ASXL1 ATAD2 ATF2 ATF6B ATG16L1 ATG2A ATG4B ATG9A ATIC ATL2 ATOX1 ATP10D ATP1B1 ATP2A2 ATP2B1 ATP2B4 ATP5F1C ATP5F1D ATP5F1E ATP5IF1 ATP5MC1 ATP5MC3 ATP5ME ATP5MF ATP5MJ ATP5MK ATP5PB ATP5PD ATP5PF ATP6AP2 ATP6V0C ATP6V0D1 ATP6V1A ATP6V1B2 ATP6V1C1 ATP7A ATP8A1 ATP8B4 ATRX ATXN10 AUTS2 AZIN1 BACC1 BAD BAG2 BAG5 BANF1 BANP BARD1 BASP1 BATF BAX BAZ1B BBLN BBS7 BCAP29 BCAS2 BCAS4 BCL11B BCL2 BCL2A1 BCL2L1 BCL2L11 BCL2L13 BCLAF1 BCOR BDH2 BEST1 BET1L BEX2 BEX4 BFAR BIK BIRC2 BLCAP BLM BLOC1S1 BLOC1S4 BLZF1 BNIP2 BOLA3 BORCS6 BPGM BRAF BRD1 BRK1 BRWD1 BSDC1 BST2 BTBD1 BTF3 BTG1 BTN3A1 BTN3A3 BUB3 BUD23 BUD31 BZW1 C11orf58 C12orf75 C12orf76 C15orf40 C16orf54 C17orf107 C18orf32 C19orf12 C19orf53 C1QBP C21orf91 C5orf15 C6orf89 C9orf72 C9orf78 C9orf85 CA5B CALCOCO1 CALCOCO2 CALHM2 CALM1 CALM2 CALM3 CALR CAMK1 CAMK4 CANX CAP1 CAPG CAPNS1 CAPRIN1 CAPZA1 CAPZB CARD16 CARD19 CARS1 CASP1 CASP3 CASP7 CASP8AP2 CAT CBL CBLB CBR3 CBX3 CBX5 CCAR1 CCDC107 CCDC117 CCDC12 CCDC124 CCDC18 CCDC25 CCDC59 CCDC69 CCDC82 CCDC85B CCDC85C CCDC88B CCDC88C CCDC90B CCDC91 CCDC93 CCDC97 CCL3 CCL5 CCM2 CCND2 CCND3 CCNDBP1 CCNE2 CCNG2 CCNH CCNI CCNL2 CCNT1 CCR6 CCR7 CCSER2 CCT8 CD101 CD109 CD151 CD2 CD200 CD200R1 CD226 CD244 CD247 CD27 CD28 CD320 CD37 CD38 CD3D CD3G CD44 CD46 CD5 CD52 CD53 CD59 CD6 CD63 CD70 CD74 CD81 CD83 CD8A CD9 CD99 CDC27 CDC37L1 CDC42EP3 CDC42SE1 CDCA7L CDK11A CDK12 CDK16 CDK17 CDK19 CDK2AP2 CDK4 CDK5RAP1 CDK6 CDKN1B CDKN2A CDKN2C CDS2 CDT1 CEBPZOS CELF2 CEMIP2 CENPC CENPH CENPK CENPX CEP120 CEP128 CEP15 CEP57 CEP97 CFAP20 CFAP97 CFDP1 CFL1 CGAS CH25H CHCHD10 CHCHD2 CHCHD5 CHD4 CHD7 CHD8 CHD9 CHIC2 CHKA CHKB CHMP2B CHMP4A CHMP5 CHPT1 CHRAC1 CHRNE CHST11 CHST12 CHURC1 CIAO1 CIAO2A CIAPIN1 CIMIP2B CIRBP CISD1 CISD3 CISH CITED2 CKLF CLCN3 CLEC2D CLIC1 CLIC5 CLIP1 CLK3 CLN3 CLN8 CLNK CLSPN CLSTN3 CLTB CMAS CMC1 CMC2 CMSS1 CMTM3 CMTM6 CMTM7 CNBD2 CNN2 CNNM3 CNOT1 CNOT4 CNOT6L CNOT8 CNOT9 COA3 COA5 COA6 COG1 COG6 COMMD3 COMMD4 COMMD5 COMMD6 COMMD7 COMMD8 COMMD9 COMT COPA COPE COPS7B COPS8 COPS9 COPZ1 COQ10A COQ10B CORO1A CORO1B CORO1C COTL1 COX11 COX16 COX17 COX20 COX5A COX6B1 COX6C COX8A COXFA4 CPEB4 CPNE2 CPNE3 CPSF2 CPSF6 CRACDL CRADD CRBN CREB1 CREB3 CREBRF CREBZF CRELD2 CREM CRIPT CRTAM CRTC2 CRY1 CRY2 CRYBG1 CS CSF2 CSK CSKMT CSNK1D CSNK2B CSRNP2 CST7 CTCF CTDNEP1 CTDP1 CTNNB1 CTPS1 CTR9 CTSA CTSB CTSC CTSW CTU2 CUEDC2 CUL1 CUL5 CWC15 CWC25 CWF19L2 CXCL13 CXCR3 CYB5B CYBC1 CYC1 CYCS CYLD CYP20A1 CYRIB CYSTM1 CYTH1 CYTH2 CYTH4 CYTIP D2HGDH DAD1 DAPK2 DAXX DAZAP1 DAZAP2 DBF4 DBI DBN1 DBNL DCAF16 DCAF7 DCPH1 DCTN2 DCTN4 DCTN6 DCTPP1 DCXR DDAH2 DDB1 DDHD1 DDIT4 DDT DDX1 DDX11 DDX24 DDX27 DDX39A DDX3X DDX3Y DDX50 DDX6 DDX60L DEAF1 DECR1 DEF6 DEGS1 DEK DENND10 DENND1B DENND2D DENR DESI1 DGKD DGKZ DGUOK DHCR7 DHFR DHPS DHRS7 DHX29 DHX36 DHX9 DIP2A DIPK2A DKK3 DLD DMAC1 DNAAF2 DNAJB14 DNAJC10 DNAJC9 DNMT1 DNPH1 DOK1 DPM2 DPP4 DPY30 DRAP1 DRC9 DSE DSTN DTD1 DTHD1 DTNB DTX2 DTX3L DUSP11 DUSP14 DUSP23 DUSP4 DUT DYNC1I2 DYNC2I2 DYNLL1 DYNLRB1 DYNLT3 DZIP3 E2F6 EAPP EBP ECHDC1 ECHDC2 ECHS1 ECI2 EDARADD EDEM2 EEF1B2 EEF1D EEF1E1 EEF1G EEF2 EEIG1 EFHD2 EGLN2 EHMT2 EIF1 EIF1AD EIF1AX EIF1AY EIF2AK2 EIF2AK3 EIF2S3 EIF3A EIF3D EIF3E EIF3F EIF3G EIF3J EIF3K EIF3L EIF4A1 EIF4B EIF4E EIF4EBP2 EIF4G3 EIF4H EIF5 EIF6 EIPR1 ELAVL1 ELF2 ELL2 ELMO1 ELOB ELOVL1 ELP5 EMB EMC10 EMC3 EMC6 EMC7 EMC9 EMD EML2 EML4 EMP3 ENC1 ENO1 ENSA ENTPD1 ENY2 EOMES EPB41 EPC1 EPHA4 EPHB6 EPOR EPS8L2 ERAP2 ERCC4 ERGIC2 ERI1 ERLEC1 ESD ESF1 ESYT1 ESYT2 ETF1 ETFA ETFB ETHE1 ETNK1 ETS1 ETV3 ETV7 EVA1C EVI2A EVL EWSR1 EXOG EXOSC4 EXOSC6 EXOSC8 EXOSC9 EZH2 FAAH2 FABP5 FAM107B FAM110A FAM114A2 FAM13A FAM177A1 FAM32A FAM3C FANCL FARS2 FASLG FBRS FBXO10 FBXO2 FBXO21 FBXO30 FBXO33 FBXO34 FBXO44 FBXO6 FBXO7 FCER1G FCMR FDFT1 FDPS FDX1 FEM1C FERMT3 FGFR1OP2 FHIP2A FHOD1 FIBP FKBP11 FKBP1A FKBP2 FKBP3 FKBP5 FKBP8 FLI1 FLII FLNA FLOT1 FLT1 FLT3LG FMC1 FNDC3A FNDC9 FOSL2 FOXN3 FOXO1 FRMD4B FTH1 FTL FTSJ3 FUBP1 FUNDC2 FURIN FXR1 FXYD5 FYB1 FYN FYRD1 FYTTD1 FZR1 G0S2 G3BP2 GABARAP GABARAPL1 GABARAPL2 GADD45G GAL3ST2 GALK1 GALNT1 GALNT11 GALT GAPDH GATA3 GATD3 GBP1 GBP2 GBP3 GBP4 GBP5 GCC2 GCHFR GEM GET3 GFI1 GFOD1 GFPT2 GFUS GGA2 GGCT GGCX GHITM GIGYF2 GIMAP1 GIMAP4 GIMAP5 GIMAP6 GIMAP7 GINS2 GIT2 GK GLDC GLIPR1 GLIPR2 GLRX3 GLUD1 GNA13 GNA15 GNAI2 GNG10 GNG2 GNG4 GNG5 GNL2 GNLY GNPTAB GOLGA4 GOLGA8B GOLIM4 GOLM1 GOLPH3 GON7 GOPC GOSR2 GOT2 GPAT4 GPATCH3 GPATCH8 GPBP1L1 GPCPD1 GPD1L GPI GPR132 GPR171 GPR174 GPR18 GPR183 GPR25 GPR34 GPR68 GPRIN3 GPSM3 GRAMD1B GRAMD4 GRAP2 GRK6 GSK3B GSPT1 GSTM1 GSTM3 GSTO1 GSTP1 GTF2E2 GTF2H5 GTF2I GTF3A GTF3C1 GTF3C2 GYPC GZMA GZMB GZMH GZMK H1-10 H1-2 H1-3 H1-4 H2AC25 H2AC6 H2AJ H2AZ2 H2BC11 H2BC12 H3-3A H3-3B HADH HAPLN3 HAT1 HAUS1 HAUS3 HAVCR2 HBP1 HBS1L HCFC1R1 HCST HDAC1 HDAC2 HDAC5 HDAC7 HDDC2 HDDC3 HDIP1 HDLBP HEBP1 HECTD1 HELLS HERC6 HERPUD2 HEXIM1 HIC1 HIF1A HIGD1A HIKESHI HINT2 HIPK1 HIVEP3 HK1 HLA-A HLA-B HLA-C HLA-DPA1 HLA-DPB1 HLA-DQA1 HLA-DQA2 HLA-DQB1 HLA-DRB1 HLA-DRB5 HLA-E HLA-F HLTF HM13 HMG20B HMGB1 HMGB2 HMGN1 HMGN2 HMGN3 HMGN4 HMOX1 HNRNPA0 HNRNPA1 HNRNPA3 HNRNPDL HNRNPH2 HNRNPH3 HNRNPL HNRNPLL HNRNPU HNRNPUL1 HOOK2 HPF1 HPGD HPS3 HPS4 HPSE HSBP1 HSD17B10 HSD17B11 HSPA13 HSPA2 HSPA9 HTATSF1 HTRA1 HUS1 HYCC2 IAH1 IARS2 ICAM2 IDH3G IDS IER3IP1 IFI27L2 IFI35 IFI44L IFI6 IFITM1 IFITM10 IFITM2 IFNAR1 IFNAR2 IFNG IFNGR1 IFT25 IGFLR1 IKZF1 IKZF3 IKZF4 IL10 IL10RA IL10RB IL16 IL17A IL18RAP IL2 IL21R IL23A IL26 IL27RA IL2RB IL2RG IL6ST IL7R ILF2 ILK IMP3 IMPDH2 ING5 INO80C INPP1 INPP4B INPP5F INPP5K INTS13 INTS7 IQGAP2 IRF2 IRF3 IRF4 IRF8 IRF9 ISCA1 ISG20 ISG20L2 ISOC2 ITGA1 ITGA2 ITGAE ITGAL ITGB1 ITGB1BP1 ITGB2 ITGB7 ITK ITM2A ITM2B ITPA ITPKB ITPRIP IVD IVNS1ABP JADE2 JAK3 JAKMIP1 JAML JMJD4 JOSD1 JPT1 KANSL1 KANSL2 KAT5 KAT6A KAT6B KAT8 KBTBD8 KCNA3 KCNN4 KCTD17 KCTD20 KDELR2 KDM2B KDM3A KDM5C KDM5D KDM6A KIAA0040 KIAA0232 KIAA0513 KIAA0586 KIAA1191 KIF13B KIF14 KIF21B KIF2A KIF5C KIFAP3 KIFC3 KLC1 KLF13 KLF3 KLF9 KLHDC2 KLHL21 KLHL24 KLRB1 KLRC1 KLRC2 KLRC3 KLRD1 KLRG1 KLRK1 KMT2A KMT2E KMT5C KPNA3 KPNB1 KRAS KRCC1 KRT81 KTN1 KXD1 L3MBTL3 LACTB LAG3 LAIR1 LAMTOR2 LAMTOR4 LANCL1 LANCL2 LAP3 LAPTM4A LARP4 LAT LAT2 LAYN LCK LCP2 LDHA LDHB LDLRAP1 LDOC1 LEPROTL1 LETM2 LGALS1 LGALS3 LGALS8 LGALS9 LIMA1 LIMD2 LIME1 LIMK1 LIMS1 LINC02210-CRHR1 LITAF LMBR1 LMBR1L LMBRD1 LMNB1 LMO4 LNPEP LOC102724594 LPAR2 LPCAT4 LPIN1 LPIN2 LPXN LRIF1 LRPAP1 LRRC2 LRRC28 LRRC41 LRRC59 LRRC61 LRRFIP2 LRRN3 LSM1 LSM2 LSM4 LSM6 LSM7 LSM8 LSP1 LST1 LTA LTB LUC7L3 LY6E LY9 LYAR LYPLA1 LYRM4 LYST LZTS1 MACF1 MACO1 MACROH2A1 MAD1L1 MAD2L2 MAF MAF1 MAGEH1 MAGOH MAGOHB MAGT1 MAL MALT1 MAML2 MAN1A1 MAP1LC3A MAP3K20 MAP3K4 MAP4 MAP4K1 MAP4K5 MAPK14 MAPK1IP1L MAPK3 MAPKAPK3 MAPRE1 MARCKSL1 MAST3 MAST4 MASTL MAT2A MAX MAZ MBNL1 MBNL2 MCM2 MCM3 MCM4 MCM5 MCM6 MCM7 MCOLN2 MCTP2 MCTS1 MCUR1 MDH2 MDM2 ME2 MEA1 MECP2 MED13 MED14 MED26 MED30 MED4 METAP2 METRNL METTL3 METTL5 METTL9 MFF MGAT4A MIB1 MICAL2 MICOS10 MID1IP1 MIDEAS MIEN1 MIER1 MIF MIIP MIMS1 MINPP1 MIOS MIS18BP1 MITD1 MKI67 MKKS MKLN1 MKNK2 MKRN1 MLH1 MMGT1 MMS22L MOB2 MOB3A MOB4 MORF4L1 MORF4L2 MPC2 MPG MPST MPV17 MRE11 MRFAP1 MRTFA MS4A6A MSC MSH3 MSL2 MT1E MT1F MT1X MT2A MTERF2 MTERF4 MTFP1 MTHFD1 MTLN MTMR14 MTMR2 MVB12B MVD MVK MVP MYCBP MYDGF MYH9 MYL12A MYL6B MYO1E MYO1F MYO6 MYO7A NAA10 NAA38 NAA50 NAALADL1 NAB1 NABP2 NACA NANS NAPA NARS1 NASP NAXE NBL1 NBPF14 NBPF26 NBR1 NCBP2AS2 NCBP3 NCF4 NCK2 NCOR1 NCOR2 NCR1 NCR3 NDE1 NDEL1 NDFIP1 NDFIP2 NDRG1 NDUFA1 NDUFA2 NDUFA3 NDUFA5 NDUFA7 NDUFB1 NDUFB10 NDUFB2 NDUFB3 NDUFB7 NDUFB8 NDUFS1 NDUFS2 NDUFS3 NDUFS5 NDUFS6 NDUFS7 NDUFS8 NDUFV2 NDUFV3 NEDD8 NEK1 NELFE NEU4 NFAT5 NFKBIE NFU1 NHP2 NIBAN1 NICOL1 NINJ2 NIPA2 NIPAL3 NIPAL4 NIPSNAP1 NKAP NKG7 NLRC3 NLRP6 NMB NME1 NME2 NMI NOC4L NOLC1 NOP10 NOP53 NOSIP NOTCH2 NPEPPS NPM1 NPTN NPW NR1D2 NR1H2 NR3C1 NR4A3 NRBP1 NRDC NRIP1 NSA2 NSD3 NSFL1C NSMCE1 NSMCE2 NSMCE3 NSMF NSRP1 NT5C NTMT1 NTPCR NUB1 NUCB2 NUCKS1 NUCLEOLIN NUDT1 NUDT11 NUDT14 NUDT5 NUFIP2 NUMA1 NUP133 NUP160 NUP98 NUTF2 NXF1 NXT1 OAS1 OAS2 OAT OCIAD1 ODC1 ODF2 OGFRL1 OGG1 OGT OPTN ORAI1 ORAI2 ORAI3 OSBPL8 OSER1 OST4 OSTF1 OSTM1 OTUB2 OTUD4 OTULIN OTULINL OXA1L OXCT1 OXNAD1 P2RX4 P2RY10 P2RY11 P2RY8 P4HA1 PA2G4 PABPC1 PABPC4 PABPN1 PAF1 PAFAH1B3 PAG1 PAGR1 PAIP2 PAK1 PAM PAPOLA PAPSS1 PARD6A PARD6G PARK7 PARP1 PARP14 PARP15 PARP4 PARP8 PARP9 PARVB PASK PAXX PBDC1 PBRM1 PBX4 PBXIP1 PCF11 PCGF5 PCIF1 PCLAF PCMT1 PCNP PCNT PCSK7 PCYT1A PDAP1 PDCD1 PDCD4 PDCD5 PDCL3 PDE3B PDE4A PDE4D PDE6D PDE7A PDIA6 PDLIM4 PDLIM7 PDP1 PDS5A PDXDC1 PDZD11 PDZD8 PEBP1 PELO PEPD PER1 PET100 PEX1 PEX26 PFDN1 PFDN2 PFDN4 PFDN5 PFKFB3 PFN1 PGAM1 PGGHG PGK1 PGLS PGLYRP2 PGM1 PGRMC2 PHACTR2 PHAX PHF1 PHF12 PHF14 PHF19 PHF20 PHF21A PHF23 PHIP PHPT1 PHTF2 PHYKPL PIH1D1 PIK3CD PIK3IP1 PIK3R1 PIK3R3 PIN1 PIN4 PIP4K2A PITHD1 PITPNC1 PKM PLAAT2 PLAAT3 PLAAT4 PLAGL1 PLCXD2 PLEKHA1 PLEKHA2 PLEKHB2 PLEKHF1 PLEKHJ1 PLGRKT PLIN2 PLIN3 PLP2 PLPP1 PLS3 PLSCR3 PMPCB PMS1 PMS2 PMVK PNKD PNP PNPLA2 PNPLA8 POFUT2 POLD4 POLK POLR1E POLR1H POLR2A POLR2C POLR2E POLR2F POLR2G POLR2J POLR2K POLR3E POMC POMZP3 POP5 POR POU2F2 PPA1 PPARG PPID PPIE PPIF PPIL1 PPM1K PPM1M PPME1 PPP1CA PPP1CB PPP1R16B PPP1R18 PPP1R21 PPP1R2C PPP1R7 PPP2R2B PPP2R5C PPP2R5E PPP3CB PPP3CC PPP5C PPP6C PPP6R1 PPWD1 PQBP1 PRDX3 PRDX4 PRDX5 PRELID1 PRIM1 PRKACB PRKAR1B PRKAR2A PRKCH PRKCQ PRKD3 PRKRA PRKX PRMT9 PRNP PROK2 PRP4K PRPF4 PRPF8 PRR14 PRR5 PRRC2C PRXL2C PSAP PSD4 PSEN1 PSMA2 PSMA5 PSMA6 PSMB1 PSMB10 PSMB3 PSMB7 PSMB8 PSMB9 PSMD13 PSMD14 PSMD4 PSMD6 PSMD7 PSMD9 PSME1 PSME2 PSME3IP1 PSMF1 PSPC1 PTBP3 PTEN PTGER4 PTK2B PTMA PTP4A2 PTPN1 PTPN18 PTPN22 PTPN4 PTPN6 PTPN7 PTPN9 PTPRA PTPRJ PTS PTTG1 PUM3 PUSL1 PVRIG PXN PYCARD PYCR2 PYM1 PYROXD1 PYURF QPCT QTMAN R3HDM1 R3HDM2 R3HDM4 RAB1B RAB2A RAB33A RAB35 RAB37 RAB3GAP1 RAB5A RAB5C RAB5IF RAB9A RABAC1 RABGEF1 RABIF RAC2 RACK1 RALGAPA1 RALGDS RANBP1 RANBP2 RANBP9 RANGAP1 RAP1B RAP1GDS1 RAP2A RAP2B RARA RASA1 RASA2 RASA3 RASGEF1B RASGRP2 RB1 RBBP4 RBBP5 RBBP6 RBBP7 RBBP8 RBIS RBM12 RBM14 RBM15B RBM23 RBM3 RBM38 RBM4 RBM8A RBMX RBX1 RC3H1 RCAN3 RCC1 RCC2 RCE1 RCSD1 RDH10 RDX RECQL REG4 RELA RELCH RELL1 RER1 REV3L REX1BD RFC1 RFK RFX2 RFX5 RFX7 RFXANK RGL4 RGPD2 RGS13 RGS14 RGS19 RGS3 RHBDD2 RHBDF2 RHOC RHOG RHOH RIC8A RIGI RILPL2 RIN3 RING1 RNASEH2B RNASEH2C RNASEK RNF11 RNF113A RNF114 RNF115 RNF125 RNF13 RNF138 RNF145 RNF146 RNF149 RNF166 RNF167 RNF168 RNF181 RNF187 RNF19A RNF20 RNF213 RNF216 RNF220 RNF227 RNF41 RNF8 RNH1 RNMT RO60 ROCK1 ROGDI RORA RPIA RPP21 RPUSD3 RRAGA RRAGC RRBP1 RRP12 RRP7A RSBN1 RSF1 RSL24D1 RSU1 RTF1 RTP5 RUBCN RUNX1 RWDD1 S100A11 S100A4 S100A6 S100PBP S1PR4 SACK1D SACM1L SAE1 SAFB2 SAMD3 SAMD9L SAMSN1 SAP30BP SAR1A SARAF SASH3 SATB1 SBDS SC5D SCAND1 SCAP SCML1 SCML4 SCOC SCP2 SCPEP1 SDCBP SDE2 SDF2 SDHA SDHAF3 SEC11A SEC11C SEC14L1 SEC14L2 SEC23B SEC24D SEC61B SEC61G SEL1L3 SELENOF SELENOH SELL SELPLG SEM1 SEMA4D SEMA7A SENP5 SENP7 SERF2 SERINC1 SERINC3 SERINC5 SERP1 SERPINB1 SERPINE1 SET SETD2 SETX SF3A1 SF3B2 SFI1 SFMBT2 SFT2D1 SGF29 SGK3 SGMS1 SGTA SH2D1A SH2D2A SH2D3C SH3BGRL3 SH3BP1 SH3BP5 SH3TC1 SHC1 SHFL SHISA5 SHMT2 SHPRH SIAH2 SIK1 SIK2 SIKE1 SIPA1 SIRAL2 SIRPG SIRT2 SIT1 SIVA1 SKA2 SKAP1 SKAP2 SKI SKP1 SLA2 SLAMF1 SLAMF7 SLBP SLC10A3 SLC12A6 SLC12A7 SLC16A3 SLC1A5 SLC25A24 SLC25A3 SLC25A32 SLC2A1 SLC2A3 SLC30A5 SLC35B1 SLC35B2 SLC35E1 SLC35E4 SLC35F2 SLC38A1 SLC39A1 SLC39A7 SLC4A2 SLC50A1 SLC5A3 SLC5A6 SLC71A1 SLC7A5 SLCO4A1 SLFN12L SLFN5 SLK SLU7 SLX9 SMAD2 SMAD7 SMAP2 SMC1A SMC2 SMC4 SMC5 SMCHD1 SMCO4 SMG6 SMG9 SMIM12 SMIM19 SMIM3 SMIM43 SMU1 SNAI3 SNAP23 SNAP47 SNRK SNRNP200 SNRNP35 SNRNP40 SNRNP70 SNRPA SNRPA1 SNRPE SNRPF SNRPN SNU13 SNX10 SNX17 SNX2 SNX4 SNX5 SNX6 SNX9 SOS1 SOS2 SOX4 SP110 SP140L SPAG4 SPAG7 SPAG9 SPATA13 SPATA2L SPON2 SPPL2A SPRY2 SPSB3 SPTY2D1 SREK1 SREK1IP1 SRFBP1 SRGAP3 SRGN SRM SRP14 SRP72 SRP9 SRPK2 SRPRA SRRM1 SRRM2 SRRT SRSF10 SRSF2 SRSF3 SRSF5 SRSF7 SS18L2 SSB SSR4 SSRP1 SSU72 ST3GAL1 ST8SIA4 STAM STARD3NL STARD7 STAT1 STAT4 STAT5A STAT5B STAU1 STEEP1 STIM1 STING1 STK17B STK38L STK4 STMN1 STN1 STOML2 STRAP STX5 STX6 STX8 STYX STYXL1 SUB1 SUCLA2 SUMF2 SUMO2 SUMO3 SUN2 SUPT16H SUPT3H SUPT4H1 SUPT5H SUPT6H SUPV3L1 SURF2 SUSD3 SUZ12 SYF2 SYNCRIP SYNE1 SYNGR1 SYPL1 SYTL3 TAB3 TACC3 TADA3 TAF12 TAF1B TAF7 TAF9 TAGAP TALDO1 TANK TAOK3 TAP2 TAPBP TARS1 TARS3 TBC1D10A TBC1D10C TBC1D15 TBC1D31 TBC1D4 TBC1D7 TBCB TBCC TBK1 TBL1XR1 TC2N TCAF2 TCEA1 TCEAL3 TCERG1 TCF25 TCHP TCTN3 TECR TENT4B TENT5A TENT5C TERF1 TERF2IP TESC TEX30 TFIP11 TGFB1 TGIF2 TGOLN2 THADA THAP7 THEMIS THOC7 THRAP3 THYN1 TICAM1 TIFA TIGAR TIGIT TIMM13 TIMM17B TIMM29 TIMM8B TIMP1 TINF2 TK1 TLE3 TLE5 TLN1 TM2D2 TMA7 TMBIM4 TMBIM6 TMC6 TMCO1 TMED8 TMEM101 TMEM102 TMEM106B TMEM106C TMEM11 TMEM120A TMEM123 TMEM126B TMEM127 TMEM141 TMEM14A TMEM14C TMEM154 TMEM156 TMEM160 TMEM167A TMEM175 TMEM179B TMEM185A TMEM200A TMEM204 TMEM230 TMEM242 TMEM245 TMEM248 TMEM256 TMEM258 TMEM263 TMEM273 TMEM33 TMEM39A TMEM59 TMEM70 TMF1 TMIGD2 TMOD3 TMPO TMSB4X TMX1 TMX3 TMX4 TNFAIP8 TNFRSF18 TNFRSF1A TNFRSF1B TNFRSF25 TNFRSF9 TNFSF10 TNFSF12 TNFSF13B TNFSF14 TNFSF8 TNIP1 TNIP3 TNRC18 TNS3 TOGARAM2 TOM1 TOMM5 TOMM70 TOPORS TOR1AIP1 TOR3A TP53BP2 TP53INP1 TP53INP2 TP73 TPD52 TPI1 TPM3 TPR TPST2 TPTEP2-CSNK1E TRABD TRAF1 TRAF2 TRAF3 TRAF3IP3 TRAFD1 TRAM1 TRAPPC1 TRAPPC4 TRAPPC5 TRAPPC6A TRAPPC6B TRAT1 TRERF1 TRIB2 TRIM13 TRIM22 TRIM25 TRIM69 TRIM8 TRIP12 TRMT10C TRPC4AP TRPT1 TSC22D1 TSC22D3 TSC22D4 TSEN15 TSEN54 TSHZ1 TSN TSPAN17 TSPO TSPYL1 TSPYL2 TSSC4 TTC7A TTYH3 TUBB TUBGCP2 TUT7 TXLNG TXN2 TXNDC11 TYMS TYW3 U2AF1 UBA1 UBA3 UBA52 UBA6 UBAC2 UBAP1 UBASH3B UBE2A UBE2B UBE2C UBE2D1 UBE2D2 UBE2G1 UBE2L6 UBE2Q2 UBE2V1 UBE2V2 UBE4A UBL3 UBL5 UBR1 UBR2 UBXN1 UCHL5 UCP2 UFL1 UFSP2 UHRF2 UNC13D UPF2 UPF3A UPF3B UQCC2 UQCR11 UQCRFS1 USF1 USP11 USP3 USP33 USP34 USP36 USP47 USP9X USP9Y USPL1 UTY VAMP2 VAMP5 VAMP8 VAPA VAV3 VBP1 VCAM1 VCF1 VDAC1 VDAC2 VDAC3 VDR VOPP1 VPS33A VPS37B VPS41 VSIR VTI1A WARS1 WAS WASHC1 WBP4 WDR1 WDR47 WDR74 WDR83OS WHRN WIPF1 WIPI2 WSB1 WTAP WWTR1 XAB2 XAF1 XCL1 XCL2 XPC XPO1 XPO4 XRCC6 XRN1 YAF2 YARS1 YBX3 YDJC YIF1B YIPF3 YPEL1 YPEL2 YPEL5 YTHDC2 YTHDF2 YWHAB YWHAG YWHAH YY1 ZBED2 ZBED4 ZBTB25 ZBTB32 ZBTB38 ZC3H12C ZC3H12D ZC3H18 ZC3HAV1 ZCCHC9 ZDBF2 ZDHHC5 ZDHHC6 ZDHHC7 ZEB1 ZFP90 ZFP91 ZFR ZFX ZFY ZMAT5 ZMIZ1 ZMYM5 ZNF100 ZNF143 ZNF184 ZNF195 ZNF267 ZNF276 ZNF331 ZNF350 ZNF367 ZNF410 ZNF428 ZNF506 ZNF580 ZNF585A ZNF638 ZNF664 ZNF669 ZNF683 ZNF800 ZNF821 ZNF831 ZNF880 ZNHIT1 ZNHIT3 ZNRF1 ZPR1 ZYX
